Paper: PMC13043422
Source: Rummagene, which extracts columns of genes from supplementary tables. Genes are given as human symbols even where the study used another organism, and not in the table's order.

Column: Table1.xlsx-S3-Unnamed_1
Genes (592): POGLUT2 APRT CCL3 SYNC KIF20B AGL MLH3 FURIN ZNF345 TMSB10 NDUFA5 EMP3 ADAM20 SECTM1 TMEM141 TMEM130 DST FAM184A SSNA1 GLS ATM ITGA6 LSM3 NQO1 DESI1 TRAF5 ZFX CARHSP1 ZNF280D PSME2 BAIAP2 ZNF431 LRBA STARD3NL CLDN7 FGF7 RNPC3 ZNF865 H4C3 ADAT2 MYO6 RAB20 ETHE1 PPIP5K2 RIGI CTAGE15 ZNF594 NKTR PCNX4 SYNE2 PDE4D AHI1 F13A1 TAS2R43 WNT7A TNFRSF12A GLMP P4HA1 VPS25 THUMPD2 PRPF39 ATP6V1F SPHK1 PNISR ZNF10 RPS13 LEPR IQGAP2 ANO5 ANGPTL4 CEP290 TTC3 UGGT2 H1-4 SLFN12 SF3B5 NSUN6 CCNJL ITGA4 ZNF33B EEA1 TAS2R14 UACA TEAD4 DDX60 CORIN ADAMTS6 SNX16 ARGLU1 SETDB2 LY6E FRA10AC1 SCML1 MT1F CD109 FGL2 TAS2R31 CCDC112 GTPBP6 BLID AGAP5 CBR4 CCND3 DMTF1 SLC12A9 ZFAND2A CHORDC1 ZNF350 PYCARD DNAJC15 AVPI1 ZNF808 MCOLN1 FBXL12 RRAS TBC1D8B ZC3H6 TYROBP SMCO4 CDK5RAP3 METTL1 OXR1 ATAD2 BCL3 ZNF439 SMC6 VCAN IGIP ZNF770 PAPSS1 MYEF2 ZRANB2 ZNF189 FRMD4B CEP43 GOLGA6L10 EMC2 PIK3CG SULT2B1 SMC4 SDHB WFS1 RBP4 PLAUR RRM2B GEN1 IFI6 ZNF845 MSH2 ACTR6 DGAT1 ZNF711 ZNF841 BORCS7 PIBF1 KITLG ATRX ZNF141 TVP23C PDE3B H3C2 EFCAB13 RPGR RNH1 ZBTB41 RAD50 NIBAN1 POLR1H SLC12A2 LAMTOR1 CNTLN CCL3L3 VPS29 AKR1B1 TDRD6 PDLIM5 ZNF117 ZNF75D WSB1 PLOD2 KIAA0753 H4C12 THOC6 DOCK10 SNRPA1 CKS2 TTYH3 H2BC5 ZNHIT6 ZNF587B CETN3 PARP14 PSMB6 FZD8 NDUFB6 ZNF429 NBEAL1 CEBPA CEP44 ARAP2 GALNT5 TAS2R4 TRIM23 G0S2 CCNL1 H3C7 ANGEL2 NRM PIK3R1 TRANK1 ZNF623 ZNF124 MRPL21 DOC2B TBC1D2 ALDH7A1 AMY2B PSMA2 NDUFC2-KCTD14 HAUS6 FNBP1L AGAP6 CYBA LGALS1 ATL2 NUDT12 TAS2R20 SELPLG ZDBF2 LY96 RHOF MAP2K6 ZNF470 KIAA1586 EPB41L2 HLTF RBM41 TAS2R13 B3GAT3 DDAH2 GNAI1 EML4 NR1D2 FAM20C FPGT CLK1 ARB2A RDX CCDC88A PRMT9 IER3 SLC5A1 CPLANE1 ITGAV SPINT1 CFLAR H3C1 PDE7A ASCC3 ZNF443 DCPH1 LGALS9 PANK2 ZNF737 TMEM255A VRK1 NAPEPLD CALU IFITM3 FGD6 VPS13C PUS7L SMC2 MGST1 SESN1 PCM1 ERGIC2 SLC39A10 ATP2B1 KLHDC1 TYMP NOP10 PXDC1 GTF2H2C_2 GYPC LRG1 GPR52 SLC1A5 TMEM37 ZNF846 MSLN RESF1 H2AC19 CD8A CCDC14 NQO2 ZNF721 NEGR1 HSD17B11 DMXL2 TMF1 KLHL5 ZNF593 SLC8A1 SDS ATL3 LRRFIP1 CSF2RB DDX60L SDAD1 PHTF2 EHD1 TRIP11 ATR ZNF512 BCL2A1 PTPN13 LTC4S CACYBP VSIG2 ETAA1 SMARCA5 FOXQ1 GALNT1 TIGD2 ADNP ZNF316 C1D H4C4 ABCA5 DEPTOR BTBD8 MYD88 STXBP4 HNRNPU BLVRB MIS18BP1 SLC61A1 IFT80 SLU7 RORC ZNF208 CEBPD GLIPR2 DOT1L ATF4 PHIP ATP5MC1 ZNF100 ZNF292 FSCN1 MMRN1 DNAH14 ANKRD26 ZFP62 GTF2A2 ATP6V0D1 LYPLAL1 MTUS1 TSPO TRIB3 LGALS9C GPCPD1 TTC14 YRDC TAS2R46 TNFAIP1 C5AR1 TMEM191C SECISBP2L GABPA NPHP3 NUP107 GOLGA8B ARRDC3 FAM167B RECQL WNK1 DCN PGGT1B ITPR2 RYR2 FASTKD1 CEP128 ELMOD2 MICU3 NDUFA2 ABCA6 EBLN2 TALDO1 ZNF615 EEF1E1 ARSA CASP3 ANKRD36B IL32 TAX1BP1 TRNT1 HERC2 TPST2 WDR48 PPP1R9A GSTM4 KLHL3 HILPDA JUND MPDZ MSC IL34 ALDH18A1 ZNF43 NEXN CEP162 NDUFA3 PSIP1 ZNF404 PPDPF H4C5 ZNF260 PDGFA ABCA10 PLCL1 NAP1L2 RIMKLB DXO ZNF616 CEP192 PLD1 TARBP1 RAI14 BAZ2B METRNL ZBED8 ZNF577 TAS2R19 FANCM PHYHD1 PLAC9 CDC42BPA TOMM22 ERAP2 ANKRD36C N4BP2 COG6 LYRM2 SPI1 ARMCX4 ZNF254 GPR21 ZNF844 LMNA TTC39B PMAIP1 PHGDH FBXO9 ADGRV1 ZNF224 PI16 APOBEC3G C1QTNF5 THSD7A KIAA1328 PGAP1 UPF3A KCNT2 RASSF3 EGLN3 ADD3 ADAP1 TRIM59 LUC7L3 COX7A1 MACF1 TBC1D32 HIBCH CD151 DDT H1-2 CRYZ TUT4 GOLGA8O SYNE1 ACADSB MEIS1 MECOM ZNF585B ZNF780B CLEC2D ZDHHC9 CLIP4 FAH UPP1 PPID TST SEPTIN7 KRT7 ZNF248 CCDC171 SLC25A1 ERAP1 ANKRD50 DNAJB4 PGP TREM2 PUS10 ADI1 CNTRL DNAJC10 ACKR1 RPS14 EID1 ZNF83 CACNG4 ZNF605 RBM12B MGST3 CTSW CLK4 CCDC85B MCM6 TIA1 SAMD9 APOBEC3A TFE3 NXT1 SFN TRPC6 PLA2G15 RPA4 HTRA3 AKAP9 H2BC9 ISLR ZNF283 DGCR6 TRIM22 B3GALNT2 ANKRD36 ABCD2 NOC3L CCDC186 H2AC21 DDTL ZMAT1 TMEM60 GPR155 ZNG1A CCDC102B SMN1 FAM133B ZNF138 RSRP1 EPHA4 GNA15 RAB15 GPSM2 TRA2A WDHD1 MIF SLC25A27 ZNF682 BRWD1 CREB3L1 FMO2 ATOSA GCC2 ZNF514 CEP57L1 ZNF266 VPS13A STC1 PTBP2 OFD1 CSF3 SENP7 RNF180 TSLIG3A CCDC144A EXOSC4 TAS2R50 ZNF320 MKNK2 SLC9A1 L3MBTL3 PTP4A3 PITHD1 CEBPB ZBED11 PDZK1IP1 ZNF518A PDCD4 PPM1K

Column: Table1.xlsx-S3-Unnamed_7
Genes (71): FCGR1A CXCL5 GAPT NLRC4 PLBD1 CTSZ DOCK8 PLEK IFIT1 MSR1 TLR1 AOAH MRC1 CD1B LCP1 PIK3AP1 LPXN DCSTAMP CCR1 CCR2 FCGR3A OSBPL11 BTK MOSPD2 CAPG CGAS CYBB PTPRO CPVL GBP1 NCF2 NPL KMO GLRX HCK MNDA ARRDC4 CTSS IGFBP6 CLSTN2 MS4A6A TLR6 NCKAP1L FYB1 KYNU TFEC LTA4H TLR7 DSC2 GAS2L3 RUBCNL CLEC4A HCAR3 RNASE6 PSMB8 DNAJC5B HAVCR2 CASP1 JAKMIP2 IFI30 GK FPR3 HLA-DMB MS4A14 QPCT PTPRC MARCO CD86 PLXNC1 NCEH1 SNX10

Column: Table1.xlsx-S3-Unnamed_15
Genes (1324): P2RX7 SORBS2 KLF4 GIMAP6 AK9 ESRP1 CCDC191 ATP10A PTGR2 CD300LF XYLT1 GNG2 SLC4A11 SERPINA1 NUDT7 WARS1 ABHD5 TMEM154 MBOAT1 CD36 PDE1B ENPEP PLK2 ST6GALNAC1 PLAAT3 USP53 CCDC17 TMPRSS4 SERPINB3 ASB14 CHRM3 CD24 CFAP210 KRT19 FZD3 NEK1 SPAG8 SLC31A2 MOK SLAMF8 SOX2 SLC14A1 GATA3 SRPX AIF1 MAPKAPK3 ODAD4 STRBP ARHGAP28 CIART INTU PRKD1 SLC22A15 CASS4 ARHGEF6 PLA1A CFAP57 UBXN11 JAK3 ST6GAL1 CFAP74 MUC21 CHIT1 HOPX MLF1 KCNQ3 CXCL6 ABCG2 CFAP52 EFCAB6 MMP1 SLC27A3 MEGF9 TP63 DPEP2 RADX PTPN22 PRSS12 CEP97 PRAM1 EVI2B NID1 ADAM19 LAMC2 LRP2BP KLHL13 SYTL5 RASSF8 DNAJB13 DNAH10 MXRA7 HEY2 LILRB1 HES1 ACER3 FOXJ1 SLC11A1 BTC CLCN5 KLB IFT70A ARL6 SULT1B1 NELL2 ACSM3 SSBP2 ITGB2 SH3BP5 GIMAP7 MLKL TXK OASL DRC8 HYDIN TMEM74B FUT2 PENK FAM216B CD274 RIDA GALNT6 CFAP69 TTC21B DRC2 CCDC40 ZNF214 SLC6A12 PDGFRA LCP2 INSR TCAF2 NOX4 MAP3K13 TMEM67 SRD5A3 MEGF6 COLGALT2 FAM81B THSD1 SPACA9 CETN2 LDLRAD1 CA8 USP13 DNAI2 CHRM2 SNCAIP ALDH3B1 CTH MDH1B FAT2 SINHCAF TTC21A MISP SERPINB8 BST2 DCDC1 LRRN4 FGD2 NRG4 PPBP RGS18 KLHL6 CEP83 STPG1 LRRC34 APOL4 CFAP300 CCN4 FAM89A DTHD1 SLC9B1 SERPINH1 TACR1 SIDT2 GPX2 SPAG6 CLEC14A PPM1F SLPI PECAM1 ARFGEF3 GOLPH3L SLC4A8 KATNAL2 DNAI4 DUSP6 GIMAP1 CXADR FABP6 LRRC18 CD80 PER2 DYNLT2B RARB LRRC25 ST6GALNAC2 WDR38 KCNAB2 KLRD1 PRKAA2 ECRG4 ARHGEF38 CCDC34 MDGA1 LCN2 CFAP298 PVR KRT17 MYO1G DEFA1B SNAPC1 CCP110 TFAP2C PTPRZ1 ART4 KCNJ8 ALDH3A1 NCS1 DCC RAPGEF4 MS4A8 MS4A4A BBS5 ANKRD18A DSP DUSP18 KRT4 ELAPOR2 ASRGL1 HERC3 BPIFB1 SOWAHB BBS4 SLC68A1 MCOLN2 FAM124B STK10 NPHP1 HSPA2 C8B AFF2 BPIFA1 AGBL2 SPATA4 CHI3L2 FGA IKBIP LAMB1 LRGUK SPATA6 DNAH5 MAPK10 PLEKHB1 PFN2 DDIT3 SEPTIN4 TMC4 ADGRB3 FYB2 DCDC2 MUSK PALM2AKAP2 CCDC60 VWF CCDC170 GPR65 KIAA0319 KIAA0825 CD5L REP15 FRMPD2 LRRC37A2 LDLRAD4 PLPP2 DENND4B SAMD12 SGK1 CD226 LRTOMT CHL1 CMKLR1 SLC7A7 DLEC1 OPN3 BAIAP2L1 CCDC125 TUBB4B EVA1C ENKUR TNFRSF1B FGF14 GSTA3 TACSTD2 SERPINB13 PSENEN GRAMD1C APOL3 MET ARHGAP10 ALPL VTCN1 CLEC7A SCGB3A2 NWD1 RIPK4 ENPP5 ATP1B1 CLDN10 IKZF2 BMP1 RCAN3 CYP2J2 RPGRIP1L ENO4 ADGRD1 SLCO2B1 PCDH12 SATB1 ARSI CYP2F1 PPP1R18 DRC9 MUC5B HCST OR2AE1 DNAH7 TMEM254 ULK4 HK2 CCL4 DSEL COL6A6 CCNA1 TEKT2 SLA SIX4 FAAH2 SLC6A14 GPR162 MUC15 LILRB3 PRF1 LGR4 CHCHD7 RTN1 VSTM2L UGDH FAM3D CLU MIPEP TYRO3 PDSS1 RGS22 THEMIS2 TBX5 PPFIBP1 SLC22A31 NECTIN3 BCAS1 CLEC10A HOOK1 FGF9 GIMAP2 RHOV SLC4A4 GMFG IQUB GABRB2 COL4A1 LILRA3 DHCR7 GLB1L2 SASH3 DYNLT1 SEMA3E ARSL COL28A1 CLCN4 IQCK NOD2 KLK11 CDON INSIG1 GTF2A1L APBB2 SVEP1 UBXN10 MPIG6B TSPAN6 MNS1 NCAM2 TTC12 TNFRSF11B COL21A1 TAP2 TRMT1L GJC1 CSF2RA SIGLEC14 APOL1 APOO NETO2 DYNC2I1 PIH1D2 CYP3A7 KIF27 TEK GPD1 ALMS1 ZBED2 C2 DZIP3 FERMT3 RUMY2 SCNN1G THBD PLA2G12B ANKRD1 GSTA2 RNF149 GHR IRF6 MYO1F GJA4 PLEKHG2 PACRG ADAMTSL2 ATP9A TRHDE PPIL6 PLAC8 ALOX5 ADGB MFNG SLC43A1 RSPO2 RASGRP4 AHNAK2 TUBA4B JAM3 AQP5 CWH43 CFAP58 ZNF474 RHBDL2 CCL14 MUC16 LYVE1 DAAM2 HERC5 VSIG4 RHOBTB2 WDR54 ZC2HC1A JAML ZNF750 PRTG CLEC6A RIMS1 PAG1 IFT74 DNAL1 COL17A1 TEX9 CDC25B IFT88 NLRC5 GPR87 CES4A SLC7A8 TM6SF1 PLEKHS1 HCLS1 EPHX2 SLC26A9 HBEGF KLF6 FHAD1 CCDC180 MMP10 IRX3 WDR19 LONRF3 FCGBP NEDD4 SIRPB1 CDH1 ADAMTS2 WLS P2RY12 KRT13 C5AR2 CFAP36 CCDC81 ZNF440 MT4 VWA3A MCEMP1 RASSF9 STK36 PCSK9 EXPH5 CALCRL SAMD5 PPP1R14C KRT6A KLRC3 EFHC1 RSPH1 IL3RA CFAP157 ADGRG2 MPZL2 IFT56 WNT2 MUC4 NRCAM COL8A1 TMC7 ROPN1L LRIG1 RUVBL1 NET1 IL20RA PPARG NAV3 DBI NES CCDC39 SHISA3 OCIAD2 FBXW10B APOBEC4 MMP7 CLEC12A SORD ULBP1 CDS1 KCNN2 ADAMTSL4 TMEM119 PLA2G4C WEE1 CFAP54 PXDN KCNN3 LILRB2 DNAH9 TMEM140 RANBP3L GLB1L3 STARD4 SIGLEC1 OAS1 SPATS1 FCER1G CAPS2 F11 CLDN1 CD300A MGAT4A CFAP65 FAM13A TMEM150B HNF4G LILRA2 TMEM231 LIN7A ZDHHC11 DIAPH3 HLX ANKEF1 DNAAF4 CEACAM6 TPPP3 SERPINB9 BEST1 LGALSL DNAI3 PIP CCBE1 SLFN13 PCDH20 ARHGAP32 BBOF1 FGFBP1 FBXO15 CXCL3 SACK1B FBXL2 CLDN16 AQP3 ATP12A SUSD4 RIBC2 DNAH12 ANO2 MAP6 CFAP263 TOGARAM2 STAC VDR APOH PILRA UBASH3B WDR35 FERMT1 BBS9 EPSTI1 EPB41L4B NOSTRIN GIMAP8 ANGPT1 SAMD9L RFX3 OSBPL6 ADAM28 PTPRG CRMP1 KCNE1 ANXA8 P2RY1 AGR2 KIF6 CCDC190 TSPAN11 CD300E DNAAF3 EYA2 KRT5 CFAP144 SLC25A20 TRPV2 TMEM45B CYB5D1 ANKFN1 SPAG17 GSTA1 GLIS3 OSCP1 FES IL1A GBP4 ERBB3 AK8 TARP AK7 SACK1D UGT2B15 P2RY13 KRT6B HMGCS1 CFAP43 GAB2 UPK1B SLC15A2 HCAR1 TSPYL2 AKAP14 OVCH1 SPOCK3 CFAP53 AQP1 CRISPLD1 RUNX2 DPY19L2 SPOCK1 ABCC5 DAGLB TXLNB CUBN DDR1 TUSC3 APLN CFAP73 UGT2B11 PCDH17 DNAJC12 TTC23L IK PTPN20 ALOX5AP SCGB1A1 MMRN2 HSD17B14 LPAR3 GOLM1 ATP8B1 ZNF366 ADH1C NME9 SPEF2 NME5 SLFN11 CLIC2 MMP13 PTPRT PHLDB1 BMX ROR1 PRR16 POF1B FGFR2 CARD6 SCTR NAALADL2 PROM1 SLC5A4 MSI2 EDNRB ERN2 IFT46 ZMYND10 MUC20 ANKRD44 TSPAN8 NEK10 MPEG1 SIX1 PIGW TPT1 PARVG VSNL1 LTF TEKT1 CD207 MAK CCDC30 SERPINB5 ZNF273 COL4A3 CIMAP3 CEP126 KLHL32 DNAH2 CDKN2B CD33 CXCR6 FGG ADORA3 SH3BGRL2 CAPS UGT2B4 PRDX5 JPT2 PLAAT2 CSPG5 ITGA10 ITGAM CFAP126 SIDT1 CFAP251 CYP7B1 DNAJA4 DGKG SLC4A5 AMY2A TRPV4 DRC1 LCA5 TLR8 DGKD TRPC3 KCNJ16 GRHL2 SLC15A3 AGTPBP1 GBP6 CHST9 ESM1 ERICH3 PCDH9 RSPH3 TOB1 CXCL1 LDAF1 TAP1 CLSTN1 GCH1 IFT22 ZNF331 OAS3 TMEM41A CACHD1 MEST CXCL17 SLC60A1 PRR15 PIK3R5 SLA2 GRHL1 SOWAHC PAX9 RASGRP2 PDPN LZTFL1 LSAMP AFAP1L1 DNAAF6 SAXO4 DRC3 FADS1 NSUN7 ID3 DIXDC1 EFNA5 SIGLEC5 BMPER CNTN3 FBXO16 SHROOM4 CIBAR2 DZIP1L EFCAB7 AGTR2 SPN GUCY1A2 CLEC4M DRC11 CSPP1 KRT23 ACSS3 PRKCQ IDO1 GRB14 AKT3 TTLL9 TMPRSS3 ETV1 STOX1 TUBB1 HIP1 TTLL5 CFTR SCNN1B FAM180A HHLA2 C1QC PKP4 GNA14 CFAP47 MORN5 PKP2 ADPRH SLC2A6 GLB1L ALOX15 CD68 LAIR1 ABCG1 OLR1 MSMB TBC1D8 DNAH6 RP1 GLDN FOXA1 CHST6 ALOX15B FLVCR2 SCIMP KCNRG SCPEP1 CFAP119 CDH19 FCN1 PNPLA6 DAW1 RAB36 ATP1B3 PDCD1LG2 NEK11 DSC3 ABCA13 DNAAF1 MME PLCH1 RPS6KA6 PTPRU SIGLEC9 SERPINF2 BCO2 DENND2C CFAP206 RSAD2 ACAT2 BMP2 FAM78A PIGR JCAD BDNF FHL5 GATM DPCD TNS4 GCLC EFCAB12 DTX4 SCGB3A1 HHAT ADTRP CRISP3 PHACTR3 PDGFB TMEM232 CLHC1 CAPN13 FBXW10 RSPH10B2 TTC29 TMC5 RIBC1 RNF152 ATP2C2 AMPD3 TJP3 KRT15 AKAP6 FHIP1A DNAH3 CFAP61 SAMD15 ADGRE1 PLIN2 TNFRSF21 SLC22A23 RSPH4A CFAP91 FBXL13 SPATA18 ZBBX FANCF STAB1 GBP2 GRAMD2B EHF CD300C CDHR4 CCDC148 EZR LRP2 TMEM45A EFHB CLDN3 FZD4 HHIP LILRA1 GALNT3 DENND3 IQCH ICA1L WDR93 CFAP77 IFT38 ANKDD1B LRRIQ1 IFT57 PERP CC2D2A BNIPL MAPK15 DYSF MORN2 CATSPERB RASSF6 FASN ARMC2 DNAH11 NAIP GIMAP4 EGF GSTM3 ADAMTS12 CELSR1 WDR17 PLEKHA5 GPA33 PREX1 FLT1 IFT81 ZDHHC13 MDK MAP1A CD101 ACSS2 UFC1 COL4A2 DZANK1 LRIG3 PPP1R42 FMNL1 CTPS1 SLC5A8 S100A2 TAMALIN CNR1 ALCAM BAIAP3 SPA17 CYP2S1 IL33R TCTN1 USP28 LRCH2 NCF4 PTGIR TBXAS1 LMNTD1 CLIC6 RALA CIMAP1B PHLDB2 ITGA5 PGM2L1 FGD4 B3GNT5 GBGT1 C6 CFAP161 NRP2 STK33 SLITRK6 HORMAD1 P2RY14 IFT25 CASP5 MFSD2A ADH7 ELOVL6 HMGB3 BIN2 DNM3 WDR49 ALDH1A1 RETN MAP3K19 TMEM236 AP1M2 MTARC1 RAPGEF1 CFAP70 CDH26 BMPR1B DNAAF10 TCN2 CXCL9 SLC27A2 KIAA1217 ZNF441 DSG3 FAM174A TOM1L1 ARHGEF10 TRIM29 ITGAE DNAAF11 CLMN INF2 LY86 SPAG16 TTLL10 GPR4 PHKA1 CAPSL CKMT1B SNX24 CNGA4 ANKRD37 KIF21A OAS2 PLCXD3 ADGRE3 SPAG1 PROM2 CLDN8 KCNK1 DYNC2H1 NTNG1 HMGN3 MUCL3 FAM47E DNAAF19 RAPGEF5 STEAP3 PAIP2B EXOC3L1 CP KCTD11 ANKRD18B DNER CACNG6 SPATA17 SCUBE2 FLT3 CD244 MROH9 SIRPB2 ADAMTS15 MAMLD1 INHBA TTLL6 LYZ CFAP45 ZMYND12 SERPINI2 HSPA4L LGSN HSPB8 CABCOCO1 ELF3 ADGRA3 SPATA6L ODF2L DYNLT5 CDHR3 SNTN SERTAD4 EMILIN1 RHPN2 CDO1 FAM227A NID2 FOXP2 DOK6 RFX2 TMEM68 PDGFRB ANKRD42 HS6ST2 LRRC49 N4BP3 DNAI1 MMD URB1 IQSEC3 IL5RA CLDN4 NME7 LIPN FTL DYNLRB2 CYP24A1 MYB NPC1 CARD16 CALHM5 SPRY4 CSTA TTN NEK5 CD93 S100A4 LRRC23 TC2N ALKAL2 FCGR2A IGF1R SCN1A FMNL3 CFAP299 ZNF607 RABL2B CCDC141 ANK3 SLC44A5 ZNF713 PLCXD1 VWA3B KIF9 GNAL ARMC3 KRT14 DOK2 TMEM212 HSD17B13 CLCA2 GZMB GRN SERINC2 IL17RB DRC5 CCDC88C HSD11B1 ODAD1 ODAD2 ARHGAP31 GPR141 AGTR1 SIGLEC16 IL7R TSPAN1 LRRC43 NKG7 AGR3 IGSF6 HKDC1 SGPL1 DCHS1 TNFRSF19 SLC47A1 ITGAX DHRS9 CLEC1A AFDN CCDC74A NCF1 HEYL TSGA10 STOML3 DNAI7 IGFBP2 ITGA2B CKMT1A GALNT17 LIPG EPCAM DUSP19 SYT8 UGT1A1 NLGN4X F2R WFDC2 SLC22A4 IGSF9B GJA1 SRGAP3 CCDC138 ACP5 TREM1 ITGAL SMPD2 IFT54 HEG1 EYA1 PLS1 SYTL3 FANK1 CERKL IFIT3 CXCL16 NEDD9 LCA5L SRD5A2 CEMIP2 PELO FTO ORM2 CFAP44 FADS2 EFHC2 PLEKHG7 RENBP SNX7 TLR4 SAXO2 FSD1L PCOLCE2 ANKRD45 SANBR DYNLL1 FSIP1 TRIM2 DNALI1 TCTN2 ZNF608 SLC19A3 KIF3A NBEA ZNF486 C3AR1 LRRC46 SLC44A4 IFT172 CECR2 LRRN1 TEKT3 SIRPD DUSP2 SLC9C2 CCDC146 EFCAB10 FABP4 FBXO36 LPL CAP2 FERMT2 KLF5 FAM169A DRC7 NFAM1 SSH2 C1QA CYP4X1 CCRL2 HMOX1 ABCA12 ST6GALNAC3 MID1 FLACC1 LAMB3 ELAPOR1 TOGARAM1 STX12 TTC6 GJA5 SNAI1 TFPI CEACAM5 RNF43 ITGB8 ITGB4 ST14 QDPR FGD5 SAXO6 HK3 RIPOR3 RSPH9 ALPK3 DYDC2 GRK5 BCL11A PZP

Column: Table1.xlsx-S8-Supplementary_Table_8_LM22_signature_matrix_used_in_CIBERSORT_immune_cell_infiltration_analysis
Genes (515): CD68 PPFIBP1 C3AR1 LTB PNOC GNLY TREML2 CDA CXCL11 KIRREL1 TRPM6 CST7 GASK1B CLEC10A CCL19 HPSE MMP12 CD244 ARHGAP22 PDCD1LG2 TNFAIP6 HESX1 CD1A IL18R1 IFNG LAMP3 CD1C UGT1A8 TYR AIF1 C1orf54 FCER1A P2RX5 P2RY10 DHRS11 SIK1 ITK BLK CA8 KLRC4 S1PR5 TRIB2 EFNA5 HHEX GZMK MXD1 MBL2 GZMA NAALADL1 SPOCK2 ADAMTS3 LAIR2 EPHA1 NIPSNAP3B CCR10 CCL8 IL26 IFI44L CDK6 ZBTB10 MICAL3 EBI3 BRAF RENBP CMA1 ZFP36L2 RUBCNL APOBEC3G CHST7 ZNF324 TNFRSF13B BEND5 PDCD1 CRTAM SMPD3 WNT5B GZMH SOCS1 GSTT1 ACHE TPSAB1 SEC31B MS4A1 HCK APOBEC3A FOXP3 FPR1 C5AR1 FRK TREM2 UGT2B17 RADX LCK FCGR3B CCL1 MZB1 PAQR5 SLC7A10 KLRK1 QPCT IL4 FOSB COL8A2 CD72 HPGDS VNN2 CTLA4 CD96 ACP5 CD6 CD22 PDE6C MACF1 IL17A CD1D ST3GAL6 GPR65 RAB27B CD3D TLR7 RCAN3 ASGR1 CD5 CXCR1 ZNF222 COLQ FCMR S100A12 AMPD1 PRR5L BST1 TNIP3 KIR2DS4 TMEM156 RASSF4 CD180 PBXIP1 IL3 TLR2 SKAP1 PMCH TSHR TEC PKD2L2 ALOX15 SPAG4 GPR171 FCGR2B SLAMF1 CCL22 CSF2 FPR3 DACH1 TRPM4 SCN9A IL1A ADGRG3 CYP27B1 PTPRG CD2 MMP9 BARX2 KCNA3 ICOS SAMSN1 MAP9 PTGDR FLVCR2 CEMP1 IL21 ZBP1 TEP1 GGT5 OSM ZNF165 MMP25 CLEC4A BRSK2 LAG3 FLT3LG ADGRE3 FPR2 CD27 TREM1 TNFRSF11A HRH1 P2RY14 CCL7 ATP8B4 CD37 GPR183 DSC1 ICA1 MGAM CD79B RNASE2 SP140 TXK CYP27A1 PLEKHG3 STXBP6 CXCL9 PASK CD70 TNFRSF17 RYR1 REPS2 DENND5B CPA3 PCDHA5 REN CXCR6 CXCR5 NCF2 RNASE6 LST1 INKA2 CCND2 IL5 DCSTAMP LILRA3 PGGHG VNN1 FRMD8 CLEC2D BCL2A1 CCL13 MAN1A1 IL12RB2 TTC38 LTC4S TNFRSF10C ANKRD55 CEACAM8 GPR19 CCR7 TOP6BL EPB41 FAM174B MAP4K1 LY9 CFP ADAM28 DPEP2 SMPDL3B CCR2 DHX58 TNFSF14 CCR5 LEF1 FASLG HSPA6 PDK1 PSG2 STEAP4 ASGR2 CXCL3 CAMP CD247 CD69 NCR3 FZD2 FBXL8 AQP9 BPI NKG7 BHLHE41 ELANE P2RY2 RPL10L APOL6 IFNA10 KYNU GFI1 VPREB3 TNFRSF4 CTSG LY86 LTA SLCO5A1 CCL18 IL18RAP CD40LG MEP1A NFE2 SERGEF CXCR2 KIR2DL1 UBASH3A CCL23 RGS13 SPIB MAK CLC MSC MAP4K2 SSX1 ADAMDEC1 IDO1 CEACAM3 CRYBB1 SLC12A8 SELL CXCL10 IL7 KLRD1 CD209 CMKLR2 GZMB NTN3 PLCH2 TGM5 ZBTB32 CASP5 C5AR2 FFAR2 PPBP ARRB1 ZNF442 CDH12 P2RY13 BCL11B FZD3 SH2D1A FCN1 CD8B UPK3A GZMM CD160 KLRC3 CDC25A MYB VILL NLRP3 GRAP2 KIR3DL2 CCDC102B TRAF4 PAX7 MARCO CCR3 HDC ADGRE1 CXCL13 CXCL5 ZNF135 CCL4 CD86 CSF3R FES IL7R KCNG2 IL12B TMEM255A HTR2B RIPOR2 HIC1 PGLYRP1 ABCB9 DGKA ST8SIA1 SLC2A6 CCL5 ZAP70 IGSF6 CDHR1 CCR6 BCL7A ZNF286A BTNL8 ABCB4 ORC1 ANGPT4 DEFA4 PRG2 MAP3K13 FCRL2 CSF1 DUSP2 IL9 HNMT IL1B CRISP3 MAST1 GYPE PTGIR CTSW RASA3 FAM124B H2AC8 PTGER2 ETS1 GAL3ST4 CD19 KLRF1 RRP9 NTRK1 ACAP1 TRAT1 GPC4 MAGEA11 LILRA2 CR2 PTPRCAP LIME1 MS4A2 AIM2 HLA-DQA1 P2RX1 WNT7A IL2RB RSAD2 RASGRP2 DPP4 KLRG1 ADRB2 CD1E SLC15A3 NOX3 HAL ALOX5 FCER2 MROH7 CD33 BFSP1 SIGLEC1 EGR2 CD38 RASGRP3 NPIPB15 CD8A HOXA1 RGS1 MS4A6A IL2RA BMP2K PRF1 CD7 TLR8 HLA-DOB LILRA4 PLA1A MNDA NMBR NOD2 CHST15 SKA1 GNG7 SIRPG RRP12 NPAS1 KIR2DL4 IRF8 IRAG2 MEFV NR4A3 CD3E CLIC2 MANEA CD80 CD79A SLC12A1 AZU1 APOL3 CREB5 FRMD4A IL33R BIRC3 ST6GALNAC4 PLEKHF1 BANK1 GIPR PLA2G7 PIK3IP1 ETV3 STAP1 CHI3L1 EPN2 CD3G CLEC7A GPR18 CD40 SLAMF8 TBX21 EAF2 CCL20 KLRB1 ADGRE2 TCF7 CD1B CHI3L2 PADI4 CCL14 MS4A3 LILRB2 GPR25 LHCGR CCL17 TCL1A BACH2 PVRIG CD28 NPL SIT1 IL4R HK3 IL5RA CD300A RALGPS2 LAT NME8 DEPDC5 DAPK2 CD4 GALR1
